Paper: PMC8589498
Gene lists read by software from the paper's tables and supplementary files (Rummagene). Names were converted to human gene symbols, whatever the organism studied; row order is not kept.

Column: DM2021-2227067.nxml--Symbol
Caption: of 11 genes were selected in both analyses designated as hub genes (Figure 4(c); **Table 1**  Hub gene in pink moduleGZMBTBX21GZMAKLRD1PRF1NCR1CD247FASLGNKG7EOMESKLRF1
Genes (11): CD247, EOMES, FASLG, GZMA, GZMB, KLRD1, KLRF1, NCR1, NKG7, PRF1, TBX21
